Paper: PMC12008353
Gene lists read by software from the paper's tables and supplementary files (Rummagene). Names were converted to human gene symbols, whatever the organism studied; row order is not kept.

Column: APJCP-25-4339.nxml-Table_2-Gene_name
Genes (14): ARID5B, CASP8, CASP9, CBR3, CDKN2A, CXCL12, CYP1A1, IKZF1, IL10, IL1RN, IRF4, PIP4K2A, TLR1, TNF

Column: APJCP-25-4339.nxml-Table_5-Gene_name
Genes (13): ARID5B, CASP8, CASP9, CBR3, CDKN2A, CXCL12, CYP1A1, GATA3, IKZF1, IL10, IL1RN, IRF4, TLR1
